Gene lists read by software from the paper's tables and supplementary files (Rummagene). Names were converted to human gene symbols, whatever the organism studied; row order is not kept.

Genes (218): ACTR6, ADAMTS16, AKR1B1, AOC2, APLN, AQP5, ARR3, ARRB1, ASIC1, ASPM, ATP1B1, AURKB, B3GALT2, BCAN, BIRC5, BMP8B, BPIFA2, C2CD4C, C4A, C4B, CAMKV, CCDC33, CCDC69, CCK, CCKBR, CCL2, CENPF, CHDH, CHI3L2, CHST6, CLEC19A, CLIP2, CNGB1, CNNM1, CNTN5, COL22A1, COL2A1, COL5A1, COL9A2, COXFA4L2, CPAMD8, CREG2, CRYAA, CTPS1, CXCL11, CYP3A5, CYTIP, DHRS11, DIO3, DPT, DRD5, DTL, DUSP1, E2F1, EGR2, ELOVL6, ELSPBP1, EPO, ETV5, FABP7, FAH, FAM111B, FGFBP2, FGFR3, FIBCD1, FOLH1, FOS, FOXD4, FOXD4L1, FOXD4L3, FOXD4L6, FZD9, GABRE, GABRR3, GAGE10, GAGE12B, GAGE12C, GAGE12D, GAGE12E, GAGE12F, GAGE12G, GAGE12H, GAGE12J, GAGE13, GAGE2A, GNAT1, GNAT2, GNGT2, GPER1, GPR160, GUCA1C, H1-2, H3C6, H4C3, H4C8, HES5, HLA-DRA, HLA-DRB1, HMGB3, HMGN2, HS3ST3A1, HSD17B6, HSD17B8, HSPA2, IGFBP3, IGFL4, IMPA2, INSIG1, KCNA3, KCNC1, KCNK3, KCNK5, KCNQ1, KCTD12, KLK10, LCN2, LCP1, LEAP2, LEFTY2, LIFR, LIPG, LOX, LRATD1, LRRC8C, LRRFIP1, MAGEA4, MCF2, MCM8, MCMDC2, MKI67, MN1, MRPS6, MT1E, MT1F, MT3, MYCL, MYH15, MYL1, MYL11, MYL4, NEURL1B, NMB, NPHS1, NWD1, OGDHL, OPCML, OPN1LW, OPN1MW, OPN1MW2, OPN1MW3, OPTC, PAMR1, PCLAF, PDGFRB, PENK, PGM2L1, PLK5, PLPP4, POU2AF1, PRPH, PRRG4, PRRX1, PTGDS, PTPRE, RAB17, RANBP3L, RER1, RGS9BP, RIMBP3, RIMBP3B, RIMBP3C, RIPPLY1, RMI1, RMI2, RNF152, RRM2, RSPH9, RSPO3, S100A4, S100B, SAG, SCN9A, SERPINA5, SERTAD4, SLC12A2, SLC14A2, SLC16A6, SLC16A9, SLC25A48, SLC2A4RG, SLC43A2, SLC5A3, SLC66A3, SLC6A11, SLC7A5, SLCO4A1, SLIT1, SMIM40, SOCS1, SORCS2, SPAG4, SPINK4, SPMIP1, STEAP1, SUCNR1, SYCE1L, SYT13, TOP2A, TPD52L1, TPX2, TSTD1, UBE2C, VTN, VWA1, VWC2, WSCD2, ZNF132, ZNF547
Column: 41419_2025_8244_MOESM3_ESM.xlsx-sig_genes_all-external_gene_name

Genes (48): APOBEC3C, BMPR1B, C1S, C4A, C7, CFI, CHDH, CHL1, CLU, COL4A5, COXFA4L2, CYBRD1, DDR1, ETV5, F8, FKBP10, FSTL1, GATB, GATM, GDPD2, GLI3, GPC4, GRIA1, HES5, HSD17B2, IGFBP2, KCNK5, LGI4, LRP1, LRRC4C, MAF, MAOB, MEGF10, MOXD1, MYO10, NDP, NXPH3, OAF, PENK, RARRES2, RSL24D1, SEMA5B, SERTAD4, SOX9, STON2, TIMP1, TMEM178A, VIM
Column: 41419_2025_8244_MOESM4_ESM.xlsx-Signif_genes-Gene; 41419_2025_8244_MOESM4_ESM.xlsx-Signif_genes-Symbol

Genes (15): BAX, BBC3, BCL2L11, CRX, DUOX1, DUOX2, GAPDH, NRL, OPN1LW, OPN1MW, OPN1SW, PAX6, RAX, SOX2, VSX2
Column: 41419_2025_8244_MOESM5_ESM.xlsx-List1-GENE

Genes (14): BAX, BBC3, BCL2L11, CRX, DUOX1, DUOX2, NRL, OPN1LW, OPN1MW, OPN1SW, PAX6, RAX, SOX2, VSX2
Column: 41419_2025_8244_MOESM7_ESM.xlsx-List1-Description

Paper: PMC12717054
